Source: Rummagene, which extracts columns of genes from supplementary tables. Genes are given as human symbols even where the study used another organism, and not in the table's order.

Genes (788): TFDP3 COPS5 FOXA1 SMAD7 NFIL3 HIVEP2 DNMT3A TBX2 ZNF410 NR2F6 SOX9 HNF4A EOMES PPARGC1A HOXB1 GTF2A1 ESR2 LHX3 FOXH1 SMARCA4 TWIST2 MAFF ZNF24 KMT2C DENND4A SP7 NFAT5 NFKBIB WWTR1 IRF6 FOXN1 OLIG2 NPAS2 HNRNPD LHX4 CRX GTF2I TRERF1 MTA2 NFATC3 SNW1 HSF2 EN1 MLLT10 SEC14L2 CRTC1 HNF4G VHL SMURF2 RBL1 TFAP2C POU2F1 SPIC DBP TCFL5 NKX2-2 NFE2 NFE2L2 ZNF350 ELF3 ATM NELFCD IKBKB FOXJ1 ZEB1 POLR1A PRDM1 NOTCH3 PIAS3 SKI GFI1B RARB FOSB CREB5 BCL3 APBB1 ZBTB14 DDB1 NCOA2 HAX1 ZBTB7A CNOT8 TRIM25 FOXI1 ENO1 EZH2 HOXA1 DLX5 GATA2 PHB2 MBD1 BARD1 PCBD1 HNF1B PHOX2B GCM1 FIGLA ZFHX3 HEXIM1 SP4 TBX5 NR0B2 SF1 POU5F1 MYBL1 ATF1 RBL2 HIRA MEIS1 NR1H2 ZHX2 TBX20 IFI16 DR1 SLC2A4RG MYOD1 ARID1B HCFC1 MEF2B CNBP HINFP CEBPE TBX3 PAX5 ZBTB2 SIRT2 HOXB7 TBC1D22A RXRA SMAD2 TSG101 YEATS4 HOXB13 MCM2 PDX1 PAX2 CITED2 HDAC5 PML ZIC3 FUS BCL6 CDCA7L ILF3 SP100 ASH1L NFATC1 PIR ERCC2 HEY1 FOXO3 BRCA1 RBPJ GZF1 STAT5A SRY PER2 MYBBP1A GFI1 BDP1 RARA FOXL2 NAB1 SIX1 NFKB1 MAFA ZNF175 XPC TLX1 PIAS4 BRD7 ZNF383 MEF2D MAFK NFATC2 ONECUT2 TRRAP ZNF217 KLF13 XRCC6 EGF SP2 ETV5 CTCFL OTX1 ZNF76 HOXA4 SNAI2 FUBP3 HMGA1 BRIP1 PLAG1 TEF MZF1 SMARCB1 MAML1 CEBPA APEX1 PPARA CTNNB1 THRA UBTF NEUROD1 HDAC2 ESRRA HMGA2 ZIC1 TFDP1 PTF1A GSC NR3C2 TAF4 NFIX ZNF224 BIN1 GLI3 RNF14 NFYB KAT6A CEBPG FOXO4 KLF1 BMI1 SIRT1 ZNF382 MXD1 ATF3 NR2E3 MED15 GLIS3 KLF10 MDM4 CHD4 OTX2 PITX3 NSD2 POU3F1 ETV7 PAX6 TRIP6 TRIB3 TP63 PRDM2 EIF2AK2 KLF6 SMARCA1 ING2 HIF1A BMAL1 MTA1 NR2F1 DDB2 MAF CREG1 DLX4 NCOA3 DNMT1 FOXP1 MSX2 PER1 TCF12 FOXD3 ZBTB5 SREBF2 TGIF1 HEY2 TSC22D1 SUGP1 FOXC2 HMGB2 RUVBL1 KDM2A NCOA6 REL RAD51 FOXK2 SATB1 NFIA NR4A2 PPARG FOXN4 CRABP2 ATF5 HOXD3 FOSL1 MLXIPL RORC E4F1 YY1 E2F4 MED23 ATF4 ZBTB17 MEF2A PLAGL2 POLR1H YBX1 ZNF267 RB1 WT1 KLF16 TFAP2B STAT6 EBF1 XBP1 MYB RFX2 TLE3 LMO2 NR1I2 KLF8 ZNF335 HOXC13 FOSL2 PROX1 KLF2 IRF2 FOXF1 MCM5 HDGF KCNIP3 RB1CC1 JUN FOXA3 SETBP1 PDCD11 KHSRP SP3 ATF7 RBMX HMGN1 SUZ12 CDX2 ZNF444 CUX1 STAT3 LCOR HDAC3 ETV1 RUNX1T1 SUPT3H NHLH2 PTMA NONO HOXC9 PRDM14 SATB2 PAX3 TFAP2A NR2C2 ELF1 SOX2 PTTG1 RELB PHF10 JARID2 COP1 PAX8 NKX3-1 BRCA2 TNFAIP3 SHOX UBP1 HEYL HDAC7 ESRRG POU1F1 DMAP1 TSC22D3 ZMYND11 TRAF6 DDIT3 GTF2F1 SALL3 TTF2 EAPP ASXL1 ELF2 KLF14 TEAD1 CDX1 TFPT ELL LMO4 CLOCK TFAP4 SOX5 CREB1 SCD5 FOXO1 PIAS2 EGR3 MSC BTAF1 ZNF148 RFXAP PARP1 POU2AF1 FOXE1 HOXC11 RREB1 LDB1 GLI1 NFYC LMO3 PIAS1 PBX2 CBFB TAF5 USF2 MRTFA PAX4 PBX1 ID1 BCL11A ERG ZFP36L1 TAF1 RELA LMX1B DACH1 NKX2-1 NANOG SOX10 GTF2B ETV3 HOXA5 WWP1 ZEB2 CTBP1 NR5A2 STAT1 ZFP36 MLLT3 XRCC5 HNRNPR ETV6 E2F3 FOXM1 AHR TP53 NR1H4 SPEN NR4A3 TLE5 MYOCD KDM4B ARID1A HLX IRF3 SNIP1 GBX2 NRIP1 USF1 GATA3 ID3 RUNX3 MSX1 POU2F3 BATF ZNF160 SPI1 GATA4 ELK3 HTATIP2 MAZ BTF3 SSB EGR1 CIITA NCOR1 GABPB2 HOXC8 E2F1 MYC SMAD1 DRAP1 EAF1 SKIL ID2 DDX5 ANKRD1 GRHL1 NR1H3 ZNF423 CDC5L HDAC10 AIP E2F6 NUPR1 ELK4 GCM2 ESRRB MITF CREB3L1 SREBF1 KLF11 CREBBP JDP2 HHEX STAT4 SMAD3 NAB2 NFE2L1 TWIST1 TRPS1 SERTAD1 TBR1 TOB1 KLF3 GATA6 ARID3A E2F2 MAL PITX2 JUNB IKZF1 DAXX NR4A1 SIM2 NR0B1 ZNF239 PPARD TIAL1 POU3F2 LRRFIP1 SPIB UHRF1 NEUROG3 BPTF DLX3 HSF1 LYL1 NF1 AATF SHOX2 SIN3A FOXQ1 NR2F2 MAX ZNF300 NFRKB NFKBIZ TBPL1 IRF7 IRF9 FLI1 TCF7L2 THRB ONECUT1 ASCL1 SP1 MEN1 HOXA7 ZIC2 ATOH1 TRIM16 EHF NFIB L3MBTL1 SIRT3 SPDEF KAT2B HBP1 VEZF1 MDM2 BTG2 BACH2 RFX5 EBF3 AIRE HOXB4 HMG20B BRPF1 TEAD4 ATF2 CBFA2T3 HDAC4 ERF HDAC9 SSX2 ING1 MXD4 APC EED VDR ATRX TCF4 IRF4 PREB TP53BP1 MYOG IRF5 EPAS1 DUX4 TCF19 PHF8 FOXA2 PCGF2 HIPK2 UTF1 MEIS2 ARX RORA TFCP2 NPAS3 PKNOX1 ETS1 KLF4 ISL1 HOXC6 SOX6 SLA2 HSF4 ETS2 MECP2 HNF1A DEDD HOXA11 SMG6 HOXD9 BHLHE41 RARG DEAF1 SALL4 NFIC HOPX SFPQ TBL1X POU4F2 TCF3 NPM1 CBX8 CREB3L4 KAT5 DNMT3L NR5A1 TBX21 CEBPZ TFCP2L1 JUND FOXG1 RUNX2 PHOX2A HOXC10 ELK1 BACH1 PA2G4 KDM4C EWSR1 SOX17 MED1 HES1 LHX2 KLF7 PURA GATA5 ELF4 TOP2B KLF9 STAT2 TFEB SOX11 CNOT7 FOXP2 ZNF143 FOXF2 HIC1 KLF15 ILF2 PITX1 ARNT POU3F4 CREB3 MLX HES6 WDR5 RFXANK NR1I3 SMAD4 KLF5 FOXP3 HLF ID4 CREM AR TAL1 CEBPB LIN28A RBBP7 CTNNBIP1 SND1 GATA1 UPF1 ESR1 EHMT2 NKX2-3 MXI1 RUNX1 UPF2 MEF2C POU2F2 LIMD1 SRF EGR2 E2F7 SOX4 TBP NELFB LEF1 SRSF1 KLF12 KHDRBS1 HDAC11 FOXL1 ETV4 PAWR CTCF MTF1 NCOA4 GABPB1 ABL1 RFX1 NFKB2 DEK NFKBIA IRF8 E2F8 HDAC1 TCF7 MAFB HOXD13 HOXA10 FOS ZBTB16 NRL STAT5B FOXC1 MTA3 BARX2 TRIM22 SCAND1 PGR NRF1 PLAGL1 GLI2 IRF1 NCOR2 MYF6 MAFG GTF3A URI1 FHL2 REST MYCN TRIM28 PAX1 HOXD1 POU4F1 NCOA1 CEBPD GABPA EP300 EVX1 TP73 ECD HR NR1D1 FUBP1 MYBL2 ATF6 HAND2 RFX3 CHD8 MBD2 SNAI1 HLTF NFYA HIF3A ING4 HOXA9 E2F5 NR3C1 NKX2-5 BMAL2 ZNF202 SRCAP CBX7
Column: 41598_2025_9924_MOESM1_ESM.xlsx-Table_s1-Table_S1_List_of_Transcription_Factors

Paper: PMC12256590
